Paper: PMC4726092 (part 12 of 13)
Gene lists read by software from the paper's tables and supplementary files (Rummagene). Names were converted to human gene symbols, whatever the organism studied; row order is not kept.

Column: srep19429-s4.xls-tg-go-Unnamed_77
Caption: Supplementary dataset 3
Genes (46): TPCN2, TRPM1, MAPK8IP2, GPD1, EPHA4, CETP, CYP17A1, KCNS1, SLC27A5, GPAM, PARK7, CAMK2A, GABRR3, YWHAH, UBE2V2, KCNH4, CBS, RASGEF1A, PCSK9, TSC2, PNPLA2, NMUR1, IRS2, KCNK16, SCN3B, ALB, CACNA1G, RASGRP4, CCL15, PARVG, SLCO2A1, THBS1, FGFR1, CATSPER4, CACNA1D, ZDHHC1, PANX1, FREM3, REST, CHRM2, AVPR1B, APOB, CHRNE, PLD1, SLC25A1, PLK2

Column: srep19429-s4.xls-tg-go-Unnamed_78
Caption: Supplementary dataset 3
Genes (47): RALGDS, CNIH2, PKD2L1, KCNIP2, CYP2E1, SESTD1, KCNN2, RAP2A, KCNE4, APOC2, TRPV3, SLC11A1, CACNA1C, FASN, MYO5A, CACNA1H, GRIA1, GPAM, ANGPT1, ITGB1, SLC25A17, KCNK6, IDO1, REST, C1QL3, ARHGEF26, JAK2, SOST, GPX1, MCU, PRKAB2, ERBB2, SLC27A5, GFI1, CCL23, KCNB1, ECT2, APOL4, LYVE1, DGAT2, BECN1, GM2A, APOE, SLC25A1, APOA2, PTPRK, SCN11A

Column: srep19429-s4.xls-tg-go-Unnamed_79
Caption: Supplementary dataset 3
Genes (48): AKT2, CHRM3, PPP1CC, KCNJ13, SMOC1, VDR, CLCN3, MDM2, FOCAD, CRH, GPX1, KCNJ9, ANGPTL3, RAB3IL1, LIPE, DECR1, SFTPA1, OSBPL6, ZFYVE16, KCNE2, PPARG, GNB1, LIPF, CACNG1, HTR2A, FGD4, PALMD, CD4, FLT1, NFKB1, SOD3, CD207, KCNA7, ITGAV, SYNJ2BP, S1PR4, KCNH2, TWIST1, FASN, TRPC1, GRID2, LTBP2, SLC24A2, ADAMTS1, ARHGEF7, CST3, NPC2, SCN8A

Column: srep19429-s4.xls-tg-go-Unnamed_80
Caption: Supplementary dataset 3
Genes (48): PPP1CC, APOC1, CATSPER1, VAMP2, PGS1, RRAS2, FBXW7, CCKAR, TAPBP, TRIB3, RARS1, KCNG2, ZDHHC3, RHOC, AQP1, GRIK1, VWC2, PTK2, MINK1, TRIM13, KCNH5, COL4A4, CTSG, PSEN1, CDKN1B, GRIK2, SLIT2, SCN10A, GABRR3, SOAT2, ELOVL1, GOT2, ELOVL3, CATSPER4, EPHA4, PLEKHG4B, PDGFRB, C5AR1, MERTK, LPA, ANGPTL3, THBS4, ADORA2A, ARHGEF17, SPATA13, KCNS2, LIPF, TRPM4

Column: srep19429-s4.xls-tg-go-Unnamed_81
Caption: Supplementary dataset 3
Genes (46): IRS1, CRHBP, SCN3A, NR1H3, CNIH3, TRPV4, DGAT2, FABP4, ASPH, CDH1, HLA-A, SHISA9, KCNJ10, STARD5, CACNA1S, ELOVL3, SHANK3, HCN2, ADGRE2, AHSG, THBS1, MAP2K2, FFAR1, RAPGEF2, MS4A2, CALHM1, LAMC2, AHI1, EMILIN2, PIGT, HCN3, ACSL3, ADA2, KCNK6, GLRB, MTOR, APOC2, KCND2, NR1H2, TXNDC8, IFNG, IL1B, PGS1, NETO1, NOS2, SPNS3

Column: srep19429-s4.xls-tg-go-Unnamed_82
Caption: Supplementary dataset 3
Genes (47): THY1, CD36, KCNH2, ATP11B, KCNA1, GRIK1, RPL22, PTX3, ZDHHC17, DRD3, CCDC80, GAS6, KCNK15, KCNK9, JPH4, LAMA2, TXNDC8, ARHGEF5, VCL, CCN1, SERPIND1, GABRG1, ACAA2, RCHY1, DNAJC10, CACFD1, PRKACG, KCND2, ECT2, CAV1, TLR9, C3, SYNGR3, GABRR1, FARP2, KCNH7, APOA2, LYN, ABHD5, ACSL3, YARS2, PIGG, TPCN2, CREBRF, PLA2G10, PEX2, KCNK2

Column: srep19429-s4.xls-tg-go-Unnamed_83
Caption: Supplementary dataset 3
Genes (48): KCNK7, KCNC2, ADRB2, LRSAM1, GCGR, CHRNA7, ACADS, PIK3CB, EPHA4, PGLYRP3, PNPLA2, CATSPER1, G6PC1, DHH, TRPM2, LCAT, GSR, GPD1, ARHGAP35, ABHD5, ARHGAP29, DNAJC10, COL2A1, NMUR2, KEAP1, PRKACG, KCNA3, TRPV5, LYVE1, DPP4, ARHGEF2, UVRAG, KCNT2, KCNS1, NRXN1, CEL, ALG9, SOD1, SLC9A8, CNIH2, EGFLAM, SLCO2A1, SERPINA5, MPDZ, CYTH3, EPO, SCFD1, PITPNA

Column: srep19429-s4.xls-tg-go-Unnamed_84
Caption: Supplementary dataset 3
Genes (46): STON2, EPHA7, HNF4A, GPD1, KCNC2, FGD4, KCNE2, GNA15, CYP2E1, GRIA4, SF1, FXYD4, SESTD1, PKD2L1, FABP1, KCTD12, SOD3, KIFC3, CACNA1I, F11, SH3GL2, F2R, CPT1B, LAMC1, NOSTRIN, CRH, SLC30A8, ARHGEF18, KCNA4, ADAMTS8, CACNA1S, GAS6, PIGO, ATP2A2, APOM, COL9A3, NR1H3, BTG2, ORAI1, GABRA5, G6PC1, ARHGAP5, GPAT2, PTGS2, APOL4, ATP1B3

Column: srep19429-s4.xls-tg-go-Unnamed_85
Caption: Supplementary dataset 3
Genes (44): KCNK16, CHRND, AFDN, ALS2CL, CACNB1, AMTN, POR, PLEKHG4, CPT1A, SLIT2, SELP, LDLRAP1, MS4A2, CCR2, APOH, PIGM, PTGS2, CALD1, AP2B1, ARHGEF11, AADAC, LIPE, ALMS1, SMPD3, TRPC3, CYP2E1, SCN3B, LRRK2, MPDZ, CACNG1, KCNJ3, SPATA13, LZTS1, SLC39A14, CACNA1I, ANO2, TNC, PRKCG, STIM1, ADORA2A, AAMP, SLC6A3, OSBPL6, ANXA1

Column: srep19429-s4.xls-tg-go-Unnamed_86
Caption: Supplementary dataset 3
Genes (43): ALMS1, CD36, AKR1C3, FKBP1B, FITM2, ELOVL1, COLQ, PLD2, PLEKHG5, GABRA4, APLP1, GNA13, ACSL5, HOMER1, FAIM2, EPB41L5, KCNMB1, CHRNA9, PKD2L1, RNF146, LIPE, SLC3A2, ABHD5, PRKAA2, SCN11A, IQSEC3, AKT2, RELL2, CACNB1, SHANK3, APOC2, LPA, GRIN2D, APOA2, GRIA4, SESTD1, PDGFRB, SPN, WASF2, PLCG1, SCN2A, PRKD1, PLEKHG3

Column: srep19429-s4.xls-tg-go-Unnamed_87
Caption: Supplementary dataset 3
Genes (42): ARHGEF39, KCNJ9, ALS2, APOC2, CHRNA6, P2RX1, RANGRF, LEP, ADGRE2, JPH4, PPM1A, SMAD7, HOMER1, DLG4, FKBP1B, GRK2, GPAM, TBC1D10A, AHI1, SCN8A, FSTL1, FARP2, HLA-F, PLK1, VWA1, HPN, PTX3, LTF, CACNG1, CATSPER3, ACSL1, LAMB1, APOA2, ELOVL1, PIGB, SLC27A1, BCR, CHKA, DGAT2, TRPM1, STARD5, TPCN2

Column: srep19429-s4.xls-tg-go-Unnamed_88
Caption: Supplementary dataset 3
Genes (44): KCNA2, CAV1, KCNA6, HMOX1, CYP17A1, ABHD5, USP8, DGAT2, AVP, LIPG, SERPIND1, TXNDC2, AGRN, FZR1, APOC1, MCU, PRKAR1A, CAB39, UBR2, GLRA1, NHERF1, GBA1, DLG4, ANXA1, ADRB2, PLTP, FGF9, ANO10, FGD2, EHD1, SCN10A, CABP1, ADAMTS1, YWHAH, ARFGEF3, DPM3, TPCN1, CNGB1, ENAH, GRIN3B, AQP1, CHRM2, ACHE, ULK1

Column: srep19429-s4.xls-tg-go-Unnamed_89
Caption: Supplementary dataset 3
Genes (42): CACNG1, ADAM8, ALS2CL, MIB1, HLA-C, SCN1B, SNAI2, HCN3, CACNA1G, THBS4, RAB3C, APOC1, PGLYRP3, ACOT8, CRISPLD2, ELOVL4, CEL, KCNC3, GHSR, GRIA1, KCNA6, GPAM, P2RX7, ATP9B, GAS6, APOBEC1, DLG1, ELANE, CSNK1D, COL7A1, SDC1, CLIC5, ARRB1, TXK, INSIG2, ABHD5, RASGRP1, ARHGEF19, KCNJ12, SESTD1, PITPNA, CHRNA4

Column: srep19429-s4.xls-tg-go-Unnamed_90
Caption: Supplementary dataset 3
Genes (42): GABRP, APOH, KCNJ8, GRIA2, CACNA1E, CACNG6, ATAD1, CACNB1, ARHGAP1, MARCO, ACTN2, KCNK9, TWIST1, CHIA, TUB, SYNDIG1, APOM, CHRM3, CDS1, TXNDC2, ARHGEF25, CACNA1H, CCL5, CEL, TP53INP2, KCNK6, ARHGAP29, PSEN1, SLC19A2, APOB, AKT1, CABP1, ZNF207, GTPBP1, SMPD4, ANO7, PLEKHG5, PIGY, KCNT2, FGFBP1, STAR, CCR7

Column: srep19429-s4.xls-tg-go-Unnamed_91
Caption: Supplementary dataset 3
Genes (42): TP53INP1, LPA, FARP2, ADAMTS8, NR1H2, CDIPT, RGL2, DNM2, FKBP1B, TRPC1, EPHB3, KCNT2, ELOVL4, DLG1, PLA2G4A, KCNJ10, ITGB4, ARHGEF1, CPT1A, CHRNB1, LDLRAP1, KCNJ3, KCNA10, PARVA, CACNA1C, RHOC, MOGAT3, SERPINE1, MINK1, CALHM1, HTR2B, PGAP1, CLIC5, CRAT, STIM2, PRKAR1B, KCNH2, NR1H4, IMPG2, CDS1, RB1, HCK

Column: srep19429-s4.xls-tg-go-Unnamed_92
Caption: Supplementary dataset 3
Genes (42): GPR65, KCNK4, ENTPD1, APOH, STRN, GPAT2, PIGU, HCN1, ARHGEF40, DNAJB2, DPYSL3, VASP, CORO1A, HRG, CHRNB3, TRPM4, FAR2, BMP5, KCNQ4, TRPV2, RANGRF, CACNG7, PRKAR2A, MON2, NAPA, MYO9B, CACNA1E, CALY, CACFD1, KCNMB1, AMACR, CCN1, CDIPT, CROT, APOC2, ASPH, GABRB2, ATP1A4, FOLR2, ACSL5, LRRC4B, ENPP3

Column: srep19429-s4.xls-tg-go-Unnamed_93
Caption: Supplementary dataset 3
Genes (39): CNIH3, PLA2G4F, AAMP, PRKAB1, CACNG7, HTR3C, PTPA, ITGB1, AVP, CBLL1, KCTD8, CCL26, EDNRA, TPCN2, HCK, DPYS, EIF2B3, KCNN1, TRPV4, GPAT2, AADAC, PIGV, KCNA2, TMEM86B, IFNG, NKX2-5, CERT1, CACNA1C, RGS14, MOGAT3, FXYD4, KCNS1, ADAMTS3, DGAT1, C1QL4, TF, CACNA1D, NHERF1, TRPV5

Column: srep19429-s4.xls-tg-go-Unnamed_94
Caption: Supplementary dataset 3
Genes (39): KCNQ4, CACNG8, ACSL1, KCNJ3, FGF1, ABHD5, CNIH2, CYTH3, ECI2, DPM1, SDCBP, KCNE4, SCN1B, PNPLA2, ATP2A2, BMP2, KCNA5, CALR, ARHGAP5, KCNE2, GIMAP5, TXNL1, COL1A2, PACSIN3, ERC1, GAS6, SYNDIG1, APLP1, CATSPER2, CACNA1H, LRPAP1, GRIN3B, P2RX7, LDLR, RHOG, MAP1B, FAR2, RGS2, GABRA2

Column: srep19429-s4.xls-tg-go-Unnamed_95
Caption: Supplementary dataset 3
Genes (39): GABRG1, FSTL1, PNPLA2, KCNJ2, KCNH5, CACNG6, BIN1, WNK3, CCL19, TNFAIP3, TMEM86B, MS4A2, F2R, ARC, KCNC3, CHRNA2, NR1H2, TJP2, CACNG8, ABI3BP, PLTP, LCAT, RASGEF1B, PLD1, NOS1, SIRT1, FZD4, FKBP1B, RAB7A, CATSPERB, NID1, TRPM2, ITGAV, GBA2, APLP2, PPT1, PIP5K1A, CRH, KCNMB1

Column: srep19429-s4.xls-tg-go-Unnamed_96
Caption: Supplementary dataset 3
Genes (37): CACNA1D, DNM2, FOLR3, AIF1L, WASL, SERPINE2, PKDCC, MTOR, KCNJ9, FGF9, CCN1, EIF2B2, RSPO2, TGFBI, SERPINA5, PRKACG, SOS1, GPAA1, ATP9B, KCNJ18, KCNJ8, FBXO2, ORAI1, CHRNA9, EPHA4, STIM2, CLU, MDM2, TXNL1, ADORA2A, HPN, KCNJ10, ACAA1, SLC27A5, NR1H3, EPHA2, TRPM5

Column: srep19429-s4.xls-tg-go-Unnamed_97
Caption: Supplementary dataset 3
Genes (35): PEX13, SNAI1, EPS8, CACNG7, RHOA, KCNA10, FASN, APOB, TPCN2, NET1, PNPLA2, SFTPA1, AKAP6, ACER1, MSR1, LAYN, DMBT1, GABRA6, ATP1A1, CACNG1, ARHGEF7, TRPV6, APOA2, ADCY6, EPHA7, CRISPLD2, GRIA2, ADAM9, SHMT2, TRPC3, KCNG2, KCNMB4, RAPGEF5, APOE, MTMR2

Column: srep19429-s4.xls-tg-go-Unnamed_98
Caption: Supplementary dataset 3
Genes (35): AQP1, CALR, AXIN2, KCNA2, KCNJ9, APLP1, KCNN1, NKX2-5, KCNK18, POSTN, PEX2, GABRA1, GABRG1, FGFBP1, ITGAV, GAS6, MSTN, KCND2, RAB3IP, MYH6, NR1H3, ADCY7, CCL21, MPDZ, PLA2G4A, ATP2B1, LIPG, HSPBP1, CCL5, NF1, SHANK3, AVPR1A, DPEP1, GRIN3B, PPP1CC

Column: srep19429-s4.xls-tg-go-Unnamed_99
Caption: Supplementary dataset 3
Genes (33): CACNG8, JPH4, ARHGEF10L, BEST3, ELOVL3, SORT1, SLC27A5, ACADVL, STRN, FGFRL1, KCNJ14, GNMT, CACNA1G, CROT, AP2S1, GRIA4, GNA12, UBE2V2, GRIN2D, FBLIM1, PFN2, CACNB1, ANKRD27, ALS2, PRELP, PNPLA2, LPA, KCNA5, ATP1A2, NCF2, KCNH7, SCP2, FCN3

Column: srep19429-s4.xls-tg-go-Unnamed_100
Caption: Supplementary dataset 3
Genes (34): CAV1, HOMER1, PPP1CC, WNK3, SERPINC1, ACSL3, PLPP3, ARHGEF33, CATSPER1, GABRG2, WNT5A, FASN, SEC61A2, DPYSL3, ZDHHC13, HDGF, OSBPL5, KCNMB4, APOE, HTR3D, KCNC3, FGF9, RAB3A, CNGA4, PPARG, NMUR1, KCNH6, HCN3, CD47, DDC, SLC11A2, NET1, CERT1, CAMK2N1

Column: srep19429-s4.xls-tg-go-Unnamed_101
Caption: Supplementary dataset 3
Genes (33): KCNG2, DLG4, FKBP1B, SCAMP5, PPP1CC, ACVR1C, NOD2, APOC2, ADRB2, CACNA1H, SYNGAP1, SIPA1L1, PTN, ARV1, TNS3, KCNK13, ARHGEF11, FGF1, KCNJ8, CHRNE, WASL, ARHGEF10L, CHRNB1, ETFDH, TPCN2, EXPH5, APOA2, PRKACG, KCNJ14, FBN1, MTMR6, BECN1, ADAMTS3

Column: srep19429-s4.xls-tg-go-Unnamed_102
Caption: Supplementary dataset 3
Genes (33): ADRA2C, CACNA1S, CATSPERD, COMP, CHRNA4, TIMP3, TANC1, CD63, KCND2, P2RX7, TRPC1, TPCN1, MYH7, S1PR4, CACNA1G, VAMP1, CNGB1, CRHR1, CYP11A1, GAS6, RAPGEF6, FGF1, KCNE3, GPD1, ALS2, C1QTNF2, RGS14, FGFR2, SIGMAR1, AKT2, KCNA10, ARHGEF33, SGPL1

Column: srep19429-s4.xls-tg-go-Unnamed_103
Caption: Supplementary dataset 3
Genes (31): CABP1, KCNT2, CATSPER1, ERBB3, KCNV1, ENPP2, P3H2, FZD4, SCN3B, CD36, TRPM4, CYP2E1, STRN4, SOX9, CHRNA9, CPT1A, KCNK4, CACNB1, ADAM8, ELOVL3, CTNNA1, ARHGEF11, STX1B, TDO2, RAP2B, CXCL6, C5AR1, HNRNPK, PLEKHG2, C6orf15, LEP

Column: srep19429-s4.xls-tg-go-Unnamed_104
Caption: Supplementary dataset 3
Genes (33): HEXB, PPP1R9B, CACNA1S, TAX1BP3, ITGA5, F2RL1, LIPE, FKBP1B, TPCN2, GRIK2, KCNN1, KCNF1, ACSL3, TRIM13, PTPA, APOB, NR1H2, SLC25A20, GLRA3, PF4V1, CACNG6, PRSS12, KCNJ3, TULP1, ALS2, TRPV4, ACSL5, DLG1, ABI3BP, SLC18A3, GH1, SCN11A, SERPINA5

Column: srep19429-s4.xls-tg-go-Unnamed_105
Caption: Supplementary dataset 3
Genes (33): APOC2, PRKACG, CLCN6, ELOVL1, GLRB, KCNA5, FKBP1B, CHRNB3, CDH3, GRIN3B, DOK2, AP2S1, SERPINE2, GAS6, KCNA2, SERPINA10, CPT2, ARHGEF16, EPYC, SCN3B, PLEKHG2, ALDOB, KCNH4, OSBP, WNT3A, HTR2B, MSR1, C1QTNF9, ADIPOQ, MET, RANGRF, LAMC2, CCN1

Column: srep19429-s4.xls-tg-go-Unnamed_106
Caption: Supplementary dataset 3
Genes (33): LIPG, KCTD8, SCN11A, SLC25A17, ZNF146, CCL15, ARHGEF16, KCNK10, LILRB1, ABHD5, CAV1, TRPV2, KCNIP2, RCHY1, MCF2L2, CACNA1H, GRB2, SMPDL3B, AFAP1, TXN2, GRIA2, CNGA3, TRPM2, KCNJ2, LAYN, NHERF1, PRKAA1, SHMT1, GABRR1, MBL2, GPD1, KCNV1, TLR6

Column: srep19429-s4.xls-tg-go-Unnamed_107
Caption: Supplementary dataset 3
Genes (33): KCNA7, GLTP, CYP2E1, SYNDIG1, CHRNA4, SFTPD, MCF2L2, CACNG7, MBL2, TRIM32, DLG1, PRKACG, DGAT2, CCDC80, TIAM1, RAB5C, ARC, CHRM1, ORAI1, KCNJ3, ADRB2, KCNC3, SCN8A, SCN1B, ACSL1, KRAS, KCNF1, TYRP1, NR1H3, KCNJ18, SOST, SCP2, POSTN

Column: srep19429-s4.xls-tg-go-Unnamed_108
Caption: Supplementary dataset 3
Genes (33): ACAD11, PIK3CB, CHRNB3, NOD2, FGFRL1, NDNF, ASIC1, TIAM1, CHRNA7, TRPC3, LIPE, KCNH4, F2R, PDIA3, ITGA6, CATSPER2, SLC18A3, KCNS2, CACNG6, OSBPL5, LTBP2, APOC2, UBA52, KCNMB4, PRKCG, KCNJ8, GRAP, POPDC1, SCN10A, FOXF1, CAV1, VLDLR, LIN7B

Column: srep19429-s4.xls-tg-go-Unnamed_109
Caption: Supplementary dataset 3
Genes (33): KCNIP2, KCNJ12, KCNA10, GABRA5, ELOVL1, KCNIP3, KNG1, SERPINC1, BTG2, TMX3, STIM2, GLRA3, C1QTNF2, ARV1, CTSG, GAD2, SFTPD, RHOJ, MIB1, KCNK18, NDEL1, FTCD, ATP2B1, LDLRAP1, BEST1, RGL1, ATXN2, ACADL, ECH1, GNA13, SLC24A1, ITGA6, NOS3

Column: srep19429-s4.xls-tg-go-Unnamed_110
Caption: Supplementary dataset 3
Genes (32): MAP2K2, ARHGAP1, KCNJ14, APOH, CACNG8, APOB, KCNA7, ROPN1B, KCNN4, SCN8A, NOD2, FCER1G, PTK2B, CHKA, ADA2, SIGMAR1, C1QTNF8, AADAC, UBC, TXN2, DNM2, CHRND, CACNB1, BSPRY, P2RX3, RANBP10, CACNG7, KCNA5, ABHD5, CPT1C, KCNK6, DRD5

Column: srep19429-s4.xls-tg-go-Unnamed_111
Caption: Supplementary dataset 3
Genes (30): DBNL, GABRA4, NKX2-5, MAP2K2, GABRA6, PIK3CB, SLC30A4, SYK, KCNJ8, HSPA2, CD36, DNMBP, SCN10A, IER3, HCN2, FGFR2, LDLR, RPL22, KCNH6, KCNJ2, CNEP1R1, KCNH2, FASN, TIRAP, CEL, FGF10, DGAT2, LIPE, NOS1, RASGRP1

Column: srep19429-s4.xls-tg-go-Unnamed_112
Caption: Supplementary dataset 3
Genes (31): GAS6, PLA2G4A, CNIH2, SPACA3, LBP, NOS3, MPO, ENPP1, C6orf15, KCNS2, CDS1, ABHD5, JUP, HCN1, MTMR6, GABRA1, SERPINA5, MYO9B, DNMBP, PDIA3, ROCK1, AGRN, CHRNA6, GABRA6, UNC93B1, ADIPOQ, KCNK17, ECI1, KCNA10, CACNG8, SLC11A2

Column: srep19429-s4.xls-tg-go-Unnamed_113
Caption: Supplementary dataset 3
Genes (31): UBB, CPT1B, KCNS1, GABRA1, PAFAH1B1, MAPK3, MYLK2, RGL2, SLC25A20, F11, STRN, LAYN, GLRA1, ADRA1A, ADIPOQ, NR1H2, APOB, FKBP1B, KCNJ18, TRPC1, NAGA, CDIPT, WNK3, PLK1, SCN1B, NOD2, TPH2, CYP1A1, KCNE3, CCL21, KCNA1

Column: srep19429-s4.xls-tg-go-Unnamed_114
Caption: Supplementary dataset 3
Genes (29): RASGRP2, HTR3E, KCNN4, SELP, ANXA11, ATP4B, CANX, EPYC, UGT1A8, APOC1, TMX3, RNF139, TPCN1, EIF2B5, OSBP, DRD1, CCL5, GABRG2, PAH, ULK1, COL20A1, PXN, RHOG, GPAT2, KCNE2, KCNA3, CCL19, CAMK2N1, KCNK18

Column: srep19429-s4.xls-tg-go-Unnamed_115
Caption: Supplementary dataset 3
Genes (27): RAB5C, HCN2, PRKCD, SIPA1L1, HTR1F, KCNV1, FGF4, KCNH5, FNIP1, SHC2, COLQ, SLC39A4, KCNJ14, DKK1, NPHP1, KCNA4, ADORA2A, MMP2, CCL15, PRDX6, CHRNE, ITCH, VAV1, RAB5A, SLC25A17, KCNJ2, ABHD5

Column: srep19429-s4.xls-tg-go-Unnamed_116
Caption: Supplementary dataset 3
Genes (27): CDK5R1, KCNJ10, KCNF1, KCNJ18, STON1, CIDEA, KCNK6, CNTNAP1, RAB4A, CSNK1D, SOS1, VAV1, GABRP, CEL, SEC61B, MDC1, DHCR7, RGS14, SHC1, HADH, LTF, AGXT, KCNH6, SOST, WDR33, THBS3, NPC1

Column: srep19429-s4.xls-tg-go-Unnamed_117
Caption: Supplementary dataset 3
Genes (28): KCNH2, VEGFB, ORAI1, KCNH4, SOS1, GLTP, KCNK15, SLC30A1, LTBP2, ERBB3, LIPG, TRIP6, GSK3B, STARD4, IZUMO1R, CCNA2, SHANK3, CLSTN3, WNT4, KCNE3, PDIA3, TP53INP2, CACNG6, SLC11A1, CCL2, CDS1, ABHD5, DAG1

Column: srep19429-s4.xls-tg-go-Unnamed_118
Caption: Supplementary dataset 3
Genes (27): KCNK16, GAPVD1, CDIPT, GSK3A, CACNG6, SHROOM3, ELANE, NR1H3, CACNB1, KCNIP2, BRAP, GRIK2, TANC1, VLDLR, PLA2G4A, FGFBP3, AP2A1, PLIN2, AARS1, TSPO, CTSG, KCNJ14, BDH2, PTPRZ1, GLRB, ABRA, KCNA1

Column: srep19429-s4.xls-tg-go-Unnamed_119
Caption: Supplementary dataset 3
Genes (27): LIMS2, GPAT2, HVCN1, ARF6, CCN2, RALGPS2, FOLR1, RALB, TYSND1, SYDE1, GABRR1, LDLRAP1, GABRB2, KCNA7, EFEMP2, GLRB, KCNH6, CAMK2G, APOA2, SLC30A8, CEL, KCNA3, HTR2B, ADA2, VDAC3, ATP1A2, ZNF207

Column: srep19429-s4.xls-tg-go-Unnamed_120
Caption: Supplementary dataset 3
Genes (25): CHRNA7, CYP1A2, FGFR3, OPHN1, HTR3C, SLC30A2, SEC61G, IMPG2, P2RX3, CCL7, CACNG7, BCR, EPHA2, ACHE, KCNS2, CCL21, RPL22, ANGPTL3, GABRR1, CACNG1, RHOD, NMUR2, TRPC3, KCNV1, MSR1

Column: srep19429-s4.xls-tg-go-Unnamed_121
Caption: Supplementary dataset 3
Genes (25): TRPV2, KCNA4, DAG1, KCNF1, PTK2B, ARV1, ADORA1, CHKA, GLRA1, GABRA2, KCNS1, RUBCN, CCL8, SERPINA5, MADD, GIPC1, ARC, KCNIP3, COLQ, HDC, KCNJ9, FKBP1B, PPARG, IQGAP3, SUSD5

Column: srep19429-s4.xls-tg-go-Unnamed_122
Caption: Supplementary dataset 3
Genes (24): HRG, PLA2G4F, RPL29, RILP, MTMR2, CHRNA2, KCNH4, CLIP3, TINAG, ARHGEF26, CDC42EP5, TPCN1, GRIN2D, LDLR, SSX2IP, DRD1, CATSPER2, SIK1, CHRNA7, CLDN16, PTGIR, GABRA5, F11, KCNN4

Column: srep19429-s4.xls-tg-go-Unnamed_123
Caption: Supplementary dataset 3
Genes (23): HCN3, ADRB2, APOH, KCNIP2, RAF1, CCN1, SLC39A3, FGF19, RIC8A, ERRFI1, ZNRF2, SCNN1B, GRID2IP, SELP, PDLIM7, LBP, PICK1, CACNG8, CHRND, COL26A1, PCTP, F2RL1, HCN2

Column: srep19429-s4.xls-tg-go-Unnamed_124
Caption: Supplementary dataset 3
Genes (23): GABRA5, HTR2B, CDC42, SEMA4C, CTHRC1, KCNA7, G3BP2, EPHA3, KCNK17, ASIC3, CACNG7, KCNK9, IRGM, TSC2, SOAT1, PF4, NECTIN3, LRPAP1, EPM2A, RASGEF1A, GABRA4, CPT1B, MET

Column: srep19429-s4.xls-tg-go-Unnamed_125
Caption: Supplementary dataset 3
Genes (23): CHRNA6, TAX1BP3, RAB11FIP1, KCNS2, APLP2, KCNA1, COLQ, MAP2K1, NEURL2, SLC25A20, P2RX2, CHRNB2, CHRND, LAMA5, CLCN1, CATSPER2, DBNL, APOC1, GRIA2, RIC8B, CEL, LRP6, GAS1

Column: srep19429-s4.xls-tg-go-Unnamed_126
Caption: Supplementary dataset 3
Genes (22): HTR1A, CACNG8, CCL2, GRIN2C, LIMA1, SLC24A1, KCNA3, GLRA1, ARHGEF26, STARD6, UNC13D, HMMR, SCN1B, COL16A1, GRK2, ARHGEF17, TINAG, TAMALIN, TOMM40, HACD3, GABRA4, CIDEA

Column: srep19429-s4.xls-tg-go-Unnamed_127
Caption: Supplementary dataset 3
Genes (22): MDK, CHRNB2, MYH9, LTF, NPC1, LYN, LDLRAP1, CFL1, ANGPT1, KCNE2, RSPO2, RAPGEF6, FMO3, SLC39A13, HCN2, VPS4B, FZD10, CHRNA6, KCNA4, SPARC, GRIN2D, TPCN2

Column: srep19429-s4.xls-tg-go-Unnamed_128
Caption: Supplementary dataset 3
Genes (22): COL14A1, SLC27A5, PGM5, ANO1, CCL24, ATP1A3, CACNG8, LIPG, STARD4, THNSL2, APOE, SFRP1, CDK5, GLRA1, ULK1, SCNN1G, PLPP1, CACNG6, RAB3IL1, ZFYVE16, CHRM1, CACNA1G

Column: srep19429-s4.xls-tg-go-Unnamed_129
Caption: Supplementary dataset 3
Genes (21): GABRP, TWIST1, CDC42EP1, GRIK5, PLIN2, TAT, ELANE, SLC24A1, KCNA1, TSC1, SRGAP2, HSPG2, TLR2, DOC2B, KCNT2, GPHN, AKR1C1, CAMK2N1, PKP2, FBXO8, LIPH

Column: srep19429-s4.xls-tg-go-Unnamed_130
Caption: Supplementary dataset 3
Genes (20): CLU, NPTN, KCNJ3, PCDH8, MSTN, KCNA3, SH2D3C, LRFN1, ARHGEF5, GABRB2, APOA2, ZNF207, GPNMB, TLN1, RRAS, STXBP5, ADRB3, ANGPTL3, ZACN, SMC3

Column: srep19429-s4.xls-tg-go-Unnamed_131
Caption: Supplementary dataset 3
Genes (19): FBLN5, SDC4, PRELP, LDLR, NMUR2, ARHGEF1, CRIPT, PRG2, CACNG7, MERTK, BEST4, PSD, LIN7B, CLIC4, OSBPL8, IMPG2, PAFAH1B1, SIPA1L1, ADRA2B

Column: srep19429-s4.xls-tg-go-Unnamed_132
Caption: Supplementary dataset 3
Genes (18): TOMM40L, GJA1, HDGF, GABRA2, RAPSN, HTR1B, FLT3, ARHGEF17, MYL7, C1QL1, CLN8, AHSG, KCNA4, CD40, GNA13, GABRP, PPARG, ENPP1

Column: srep19429-s4.xls-tg-go-Unnamed_133
Caption: Supplementary dataset 3
Genes (18): PTN, IRS2, GULP1, ANXA2, NEXN, ARHGEF2, KCNA2, CLSTN3, GSS, PLA2G4F, LAT, CHRNB1, USP6, SUSD5, CACNG8, GBF1, STXBP5, GRIN2C

Column: srep19429-s4.xls-tg-go-Unnamed_134
Caption: Supplementary dataset 3
Genes (16): NRIP1, COMP, HRG, RAPGEF2, TFF3, GRM8, FGFR3, CHRNA9, B4GALT1, CHRNA2, ATP8B3, PJA2, ARHGEF18, CPT1B, YWHAB, CACNA1H

Column: srep19429-s4.xls-tg-go-Unnamed_135
Caption: Supplementary dataset 3
Genes (14): CRK, CXCL6, ANXA1, S100A7, TANC1, ATAD1, APOC1, DRD1, CLIC6, CD36, CACNG1, ARHGEF5, COL17A1, APOH

Column: srep19429-s4.xls-tg-go-Unnamed_136
Caption: Supplementary dataset 3
Genes (14): CPT2, PLOD1, KCNC3, PF4V1, SOAT1, SESTD1, GABRB2, LIN7C, P2RY12, RAB27B, GRIN3B, PKP4, XIRP1, LRPAP1

Column: srep19429-s4.xls-tg-go-Unnamed_137
Caption: Supplementary dataset 3
Genes (15): PLEKHG4, COL8A2, RAB3B, LAMC2, DES, LRP6, HTR3C, CLCNKB, APOBR, PPM1A, APLP2, ARHGEF2, DLGAP3, CNIH2, ID2

Column: srep19429-s4.xls-tg-go-Unnamed_138
Caption: Supplementary dataset 3
Genes (15): ANXA2, CXADR, ADORA2A, DDN, IRS1, GABRA2, CLCN1, ZNF146, HMMR, OSBPL9, MFAP5, PLEKHG3, STARD6, KCNJ8, ARHGEF18

Column: srep19429-s4.xls-tg-go-Unnamed_139
Caption: Supplementary dataset 3
Genes (15): FCER1A, RSPO2, ARHGEF39, CHRNA2, OSBPL2, KCNA10, GLRA3, VPS4B, PPP1R9B, COL6A3, CHRNB1, CCDC80, GIPC1, CYTH2, PTK2B

Column: srep19429-s4.xls-tg-go-Unnamed_140
Caption: Supplementary dataset 3
Genes (15): PALM, COL11A1, SHANK3, SCAP, RIMS1, LRSAM1, KCNK4, CNGB1, TGM1, FGD2, APOC2, SLC27A5, DCN, APOE, EIF2B1

Column: srep19429-s4.xls-tg-go-Unnamed_141
Caption: Supplementary dataset 3
Genes (13): CHRNA9, NDNF, UGT1A9, GRID2IP, CHRM4, KCNA5, AKR1C1, NECTIN4, RASGRP2, ADORA1, STON2, TLR2, ARHGEF19

Column: srep19429-s4.xls-tg-go-Unnamed_142
Caption: Supplementary dataset 3
Genes (15): UNC13A, CACNA1G, HTR3E, PLEKHG4, MMP13, PICK1, KCNJ2, AKR1C3, KCNN4, MSTN, ARPC2, JUN, LDLRAP1, CLU, KNG1

Column: srep19429-s4.xls-tg-go-Unnamed_143
Caption: Supplementary dataset 3
Genes (15): RBL2, GAS6, KCNT2, LAMB2, OSBPL8, APOH, PRELP, PRKD1, HOMER3, PLEKHG3, SEMA4C, CFHR4, PLXNB1, MET, TGFB1I1

Column: srep19429-s4.xls-tg-go-Unnamed_144
Caption: Supplementary dataset 3
Genes (15): CLN8, ZFYVE21, FGF10, GRIA2, EPHA1, OPHN1, BCR, COL8A1, KCNJ18, KCNJ3, PCTP, PRR7, PDE3B, RANGRF, STBD1

Column: srep19429-s4.xls-tg-go-Unnamed_145
Caption: Supplementary dataset 3
Genes (15): MMRN2, APOD, GULP1, FABP1, PDLIM2, CDK5, HDGF, SHARPIN, KCNMB1, MPO, CCR7, ARFGEF2, TAMALIN, CLCNKA, APOC1

Column: srep19429-s4.xls-tg-go-Unnamed_146
Caption: Supplementary dataset 3
Genes (15): RAF1, SRGAP2, ARHGEF39, DIXDC1, NPC2, ATP1A1, CLIC4, CACNG8, TIMP2, MS4A2, GRIN2D, PAFAH1B1, ATP8B3, VDAC1, PTN

Column: srep19429-s4.xls-tg-go-Unnamed_147
Caption: Supplementary dataset 3
Genes (14): LRFN1, COMP, KCNK18, SCRIB, CCL5, MIB1, KCNA2, FGD2, CHRM1, BBS4, HEXB, APC, CEL, ENTPD2

Column: srep19429-s4.xls-tg-go-Unnamed_148
Caption: Supplementary dataset 3
Genes (14): GPHN, APOF, ATAD1, PGLYRP1, ALB, ANXA1, CXCL6, KCNJ14, GLRA3, KIF22, ARHGEF25, DNAJA3, ARHGEF19, APOA2

Column: srep19429-s4.xls-tg-go-Unnamed_149
Caption: Supplementary dataset 3
Genes (14): KCNH6, ACHE, ENG, SEC14L2, B4GALNT1, SOAT2, C1QTNF1, SH2D3A, HIC2, PF4V1, PCDH8, SERPINE1, CCL11, CACNA1H

Column: srep19429-s4.xls-tg-go-Unnamed_150
Caption: Supplementary dataset 3
Genes (14): LAMC2, ITGB1, CPT2, LIN7B, FGF4, LGI3, CYP17A1, KCTD13, PEAK1, CLIC6, GRIN2C, SPNS1, KCNE3, HERC1

Column: srep19429-s4.xls-tg-go-Unnamed_151
Caption: Supplementary dataset 3
Genes (14): CACNB1, CALY, ZNF146, BCAN, APOBR, GPAM, KCNC3, RAPSN, CST3, PTK2B, PLA2G10, LRRTM2, PSD2, CCL19

Column: srep19429-s4.xls-tg-go-Unnamed_152
Caption: Supplementary dataset 3
Genes (14): CLCNKB, CHRNB1, SLC17A3, PPARG, LCAT, PJA2, ARFGEF1, OSBPL9, COL4A4, CCDC80, THBS3, RAB3D, LIG4, SFRP1

Column: srep19429-s4.xls-tg-go-Unnamed_153
Caption: Supplementary dataset 3
Genes (13): KCNJ8, SCRIB, FOXJ1, CHRNA9, OSBPL2, ARHGEF25, DCN, TNS2, GLDN, HVCN1, ITGB1, HAPLN1, ADORA1

Column: srep19429-s4.xls-tg-go-Unnamed_154
Caption: Supplementary dataset 3
Genes (13): VEGFB, APOC2, NDNF, GFI1, ITGB1, LAMC2, CHRNB2, ARHGEF1, TPCN1, KCNA10, RGL4, CALR, ATAD1

Column: srep19429-s4.xls-tg-go-Unnamed_155
Caption: Supplementary dataset 3
Genes (11): KNG1, RABIF, RPH3AL, NFKB1, PGLYRP4, KCNV1, KCNN1, TLN2, CDC42EP2, LIN7C, CCDC80

Column: srep19429-s4.xls-tg-go-Unnamed_156
Caption: Supplementary dataset 3
Genes (13): KCNA5, APOH, SPOCK2, ARHGEF40, DLGAP3, RDX, CHRM4, DCN, KCNN4, STXBP1, GRIN3B, KCNF1, FBXW7

Column: srep19429-s4.xls-tg-go-Unnamed_157
Caption: Supplementary dataset 3
Genes (12): ZP2, COL2A1, FGFBP3, CTNNB1, FGF10, PDGFRB, OPHN1, CFHR4, ARHGEF1, CNIH2, LRRC4, KCNMB4

Column: srep19429-s4.xls-tg-go-Unnamed_158
Caption: Supplementary dataset 3
Genes (12): HAPLN2, RAB26, MPO, CLCNKA, KCNH4, SNTA1, COL9A1, ADORA2A, PCTP, ARHGEF40, PNMA1, IFNG

Column: srep19429-s4.xls-tg-go-Unnamed_159
Caption: Supplementary dataset 3
Genes (11): PAFAH1B1, KCNJ14, FAT2, RAB2B, GRIK5, KCNIP2, LSR, LAMC1, CCN2, DGAT2, GLRA3

Column: srep19429-s4.xls-tg-go-Unnamed_160
Caption: Supplementary dataset 3
Genes (11): CCL7, CHRM4, BIN1, ILK, KCNA7, AGL, APOD, CATSPERD, COLEC11, LYN, SHANK3

Column: srep19429-s4.xls-tg-go-Unnamed_161
Caption: Supplementary dataset 3
Genes (11): NPC2, FXYD1, CCL8, SMAD7, C1QB, CCL5, ADORA1, PEX2, HOMER3, WASL, KCNS2

Column: srep19429-s4.xls-tg-go-Unnamed_162
Caption: Supplementary dataset 3
Genes (11): ZACN, PGLYRP1, C1QTNF3, RPL29, CACNA1H, CIDEC, KCNIP3, MTMR2, CEL, CACNB1, PNPLA2

Column: srep19429-s4.xls-tg-go-Unnamed_163
Caption: Supplementary dataset 3
Genes (11): MTMR2, GAL, COL6A2, SCN1B, CCN1, APOF, PTPA, GPCPD1, CACNG8, BCAR1, HTR3E

Column: srep19429-s4.xls-tg-go-Unnamed_164
Caption: Supplementary dataset 3
Genes (10): ADAM15, SOAT2, FKBP1B, RBL1, PF4, SEMA4C, ODAM, CPLANE2, HCN2, ENG

Column: srep19429-s4.xls-tg-go-Unnamed_165
Caption: Supplementary dataset 3
Genes (10): FGF4, SOD1, SPNS1, C1QTNF9B, KCNK17, CEL, TTYH1, PRR7, SYT7, LIMD1

Column: srep19429-s4.xls-tg-go-Unnamed_166
Caption: Supplementary dataset 3
Genes (10): PLA2G10, GAS6, KCNV1, CACNG6, ZYX, FIBCD1, SERPINH1, CDK5, CCL2, SF1

Column: srep19429-s4.xls-tg-go-Unnamed_167
Caption: Supplementary dataset 3
Genes (10): MDK, SRGAP2, TTYH2, C1QA, TRPV4, KCNA1, CHIT1, LCAT, SERPINA3, AP2S1

Column: srep19429-s4.xls-tg-go-Unnamed_168
Caption: Supplementary dataset 3
Genes (9): BCAN, KCNF1, KCNA3, CD47, NRAP, PTGS2, C1QC, LRFN1, SFRP1

Column: srep19429-s4.xls-tg-go-Unnamed_169
Caption: Supplementary dataset 3
Genes (8): CLIC3, THBS3, LIPH, SCAMP5, GRM2, FITM2, FCN2, DSC2

Column: srep19429-s4.xls-tg-go-Unnamed_170
Caption: Supplementary dataset 3
Genes (9): HAPLN1, AMTN, LYN, EPHX2, KCNH4, LEP, DNAJA3, VDAC2, GPNMB

Column: srep19429-s4.xls-tg-go-Unnamed_171
Caption: Supplementary dataset 3
Genes (9): VEGFB, KCNIP2, PRG2, LUM, CD63, MAPK3, ANXA1, FOSL1, CACNG7

Column: srep19429-s4.xls-tg-go-Unnamed_172
Caption: Supplementary dataset 3
Genes (8): OTOL1, KCNA7, ACHE, KCNA4, CPT2, NF2, PGLYRP4, CDK5

Column: srep19429-s4.xls-tg-go-Unnamed_173
Caption: Supplementary dataset 3
Genes (8): HNRNPK, MFAP1, TINAGL1, TMEM204, CATSPER2, LAMTOR1, TTYH3, GRIN2C

Column: srep19429-s4.xls-tg-go-Unnamed_174
Caption: Supplementary dataset 3
Genes (8): TES, SNAI2, HSPA2, MAPK3, CACNG8, SPOCK2, COLEC10, LRRTM2

Column: srep19429-s4.xls-tg-go-Unnamed_175
Caption: Supplementary dataset 3
Genes (7): SIKE1, KCNS2, PJA2, GH1, SPN, STAR, FGFBP3

Column: srep19429-s4.xls-tg-go-Unnamed_176
Caption: Supplementary dataset 3
Genes (7): HAPLN2, FERMT1, UGT1A7, WNT3A, SCN1B, VWA1, SCRIB

Column: srep19429-s4.xls-tg-go-Unnamed_177
Caption: Supplementary dataset 3
Genes (7): KCNN4, CHRNB2, AKT2, ACHE, STXBP3, ACTN3, CCN2

Column: srep19429-s4.xls-tg-go-Unnamed_178
Caption: Supplementary dataset 3
Genes (7): LIN7C, ANXA1, COL3A1, HCN2, CCL7, ABI2, PRKAG3

Column: srep19429-s4.xls-tg-go-Unnamed_179
Caption: Supplementary dataset 3
Genes (7): DLGAP3, NR1H4, CNTNAP1, CCL8, ESAM, COL10A1, RALB

Column: srep19429-s4.xls-tg-go-Unnamed_180
Caption: Supplementary dataset 3
Genes (7): CACNG6, LILRB1, RPL29, LRRC4, C1QL2, APOC2, ZNF384

Column: srep19429-s4.xls-tg-go-Unnamed_181
Caption: Supplementary dataset 3
Genes (7): SCRIB, RAB5C, KCNA1, CCN1, AVP, SNTA1, COL7A1

Column: srep19429-s4.xls-tg-go-Unnamed_182
Caption: Supplementary dataset 3
Genes (6): CHRNB2, GHSR, GRIK5, CILP, PF4, GIT1

Column: srep19429-s4.xls-tg-go-Unnamed_183
Caption: Supplementary dataset 3
Genes (7): KCNA3, MAP2K1, MFAP2, CEL, CHRM4, APOC2, CCR7

Column: srep19429-s4.xls-tg-go-Unnamed_184
Caption: Supplementary dataset 3
Genes (6): PICK1, ATXN2, CCL2, CLIC3, TPPP, BMP2

Column: srep19429-s4.xls-tg-go-Unnamed_185
Caption: Supplementary dataset 3
Genes (6): HOMER3, STRADB, BEST2, ZP4, MDK, ADAM17

Column: srep19429-s4.xls-tg-go-Unnamed_186
Caption: Supplementary dataset 3
Genes (6): PAK1, SFRP1, FCER1G, UGT1A1, CACNG7, ZACN

Column: srep19429-s4.xls-tg-go-Unnamed_187
Caption: Supplementary dataset 3
Genes (6): PIK3CB, CACNG8, APOD, PLEC, KCNA4, LIPH

Column: srep19429-s4.xls-tg-go-Unnamed_188
Caption: Supplementary dataset 3
Genes (5): PRG4, CATSPER2, AJUBA, PRKAG1, SPACA3

Column: srep19429-s4.xls-tg-go-Unnamed_189
Caption: Supplementary dataset 3
Genes (5): PDPK1, MAP2K1, GPNMB, CACNG8, NPC2

Column: srep19429-s5.xls-Sheet1-Unnamed_1
Caption: Supplementary dataset 4
Genes (8): CELSR2, CETP, DOK6, LIPC, ABCA1, TRIB1, LPL, NCAN

Column: srep19429-s5.xls-Sheet1-Unnamed_14
Caption: Supplementary dataset 4
Genes (14): USP53, GAL3ST2, CERS4, MLLT6, MRPL17, LYZL6, KCNN3, BCO2, TYW3, PSRC1, DMC1, LPL, KRT80, PIK3IP1

Column: srep19429-s5.xls-Sheet1-Unnamed_15
Caption: Supplementary dataset 4
Genes (9): ABCA3, SPATA31E1, MROH6, MXD3, CUX1, GCSAM, DDT, CELSR2, PIP4P2

Column: srep19429.nxml--GENE
Caption: are nominally significant (but not genome-wide significant) in both the European and Hispanic samples. **Table 5**  Genome-wide signals identified in the meta-analysis of the European GLGC dataset and the Hispanic datasetTCHOLFN1SAMM50HDLLOC100996634COPB1LDLPFAS
Genes (5): PFAS, COPB1, SAMM50, FN1, HSD11B1

Column: srep19429.nxml--Unnamed_0
Genes (12): APOB, GCKR, ZPR1, LIPC, NCAN, TRIB1, HSD11B1, LPL, CELSR2, ABCA1, CETP, MAU2
